Source: Rummagene, which extracts columns of genes from supplementary tables. Genes are given as human symbols even where the study used another organism, and not in the table's order.

Genes (13): BMP1, SERPINH1, LRP5, SPARC, SERPINF1, TMEM38B, P3H1, WNT1, CREB3L1, CRTAP, IFITM5, MBTPS2, FKBP10
Column: v1.xml-TABLE_1-Protein

Genes (18): COL1A2, CREB3L1, COL1A1, BMP1, PLOD2, IFITM5, SP7, PPIB, LRP5, SERPINF1, P3H1, SPARC, SERPINH1, CRTAP, MBTPS2, WNT1, TMEM38B, FKBP10
Column: v1.xml-TABLE_1-Gene

Paper: PMC6133774
